Paper: PMC6324687
Gene lists read by software from the paper's tables and supplementary files (Rummagene). Names were converted to human gene symbols, whatever the organism studied; row order is not kept.

Column: oncotarget-09-37216-s005.xlsx-YB-1_-_ER_-_overlap-Supplementary_Table_4_Association_of_YBX1_negaatively_correlated_genes_and_ESR1_negaatively_correlated_genes; oncotarget-09-37216-s003.xlsx-YB-1_-_ER_overlap-Supplementary_Table_2_Association_of_YBX1_negaatively_correlated_genes_and_ESR1_positively_correlated_genes
Caption: the top 500 genes that are positively or negatively correlated with YBX1 (Supplementary Tables 1–**4**)
Genes (481): ABAT, ABCC8, ABHD14A, ABLIM3, ACADSB, ACBD4, ACOT2, ACOT4, ACOX2, ACSM1, ADGRB2, AFF3, AFTPH, AGBL2, AGR2, AGR3, AK8, AKR7A3, ALDH6A1, ANG, ANKRA2, ANKRD42, ANTKMT, ANXA9, AP1G2, APBB2, APH1B, AR, ARFIP2, ARHGAP32, ARSG, ATOSA, ATP5MC2, ATRIP, BAG1, BAIAP3, BBOF1, BBS1, BBS4, BCAM, BCAS1, BCAS4, BCAT2, BCDIN3D, BCL2, BECN1, BHLHE40, BLVRB, BORCS7, BPIFB1, BRD8, BTD, BTF3, BTG2, BTRC, CA12, CA14, CACFD1, CACNA2D2, CAMLG, CAPN9, CASD1, CCDC125, CCDC170, CCDC191, CCDC24, CCDC40, CCDC57, CCDC74B, CCNH, CD46, CDC50B, CDK20, CELSR1, CERS2, CERS4, CERS6, CFAP157, CFAP184, CFAP43, CFAP70, CHAD, CHCHD5, CHMP2A, CHRD, CIB3, CIPC, CIRBP, CLSTN2, CMBL, CMYA5, CNTD1, COA3, COG2, COG7, COPZ1, COQ4, COQ5, COQ6, COQ7, COX6C, CPEB2, CPLX1, CRACDL, CREB3L4, CRIP1, CSAD, CSNK1G3, CST3, CST5, CST9, CST9L, CXXC5, CYB561D2, CYB5A, CYB5D2, CYB5R1, DACH1, DALRD3, DAZAP2, DBNDD2, DBP, DCDC1, DCPH1, DCTN4, DELE1, DHRS12, DNAAF1, DNAH7, DNAI7, DNAJC12, DNALI1, DOK7, DRC10, DRC3, DYNLRB2, EAPP, EBF4, ECI1, ECI2, EDEM3, EEIG1, EFCAB11, EFCAB12, EFCAB6, EFCC1, EFHC1, ELAPOR1, ELP2, EPB41L5, ERBB3, ERBB4, ERBIN, ESR1, EVL, EXOC6, FAAH, FAAH2, FAM114A2, FAM120AOS, FAM161B, FAM174A, FAM234B, FBP1, FBXO38, FGD3, FLYWCH2, FMO5, FOXA1, FSIP1, FUT8, FUZ, G6PC3, GALNT7, GAMT, GASK1B, GATA3, GEMIN8, GFER, GFRA1, GHDC, GLIPR1L2, GLS2, GLUL, GMPR2, GOLGA1, GP2, GREB1, GSTZ1, HAGH, HCAR1, HDAC11, HEBP1, HEMK1, HEXIM1, HEXIM2, HHAT, HMGCL, HNRNPH2, HOMEZ, HPN, HPX, HSD17B8, IDUA, IFT140, IFT43, IFT46, IFT88, IGBP1, IGFALS, IL6ST, INPP4B, INPP5J, IQCH, IVD, IZUMO4, JADE2, JKAMP, KAT6B, KCNE4, KCNJ11, KCNJ3, KCNK15, KCNK6, KCTD3, KCTD6, KDM4B, KGD4, KIAA0040, KIAA0232, KIF12, KIF13B, KIF16B, KIF9, KLHDC1, KLHDC2, KLHDC9, KRT18, KRT37, LAMB2, LCA5L, LEO1, LMF1, LMNTD2, LMX1B, LONRF2, LRBA, LRG1, LRIG1, LRRC27, LRRC46, LRRC56, LRRC73, LRTOMT, LZTFL1, MAG, MAGED2, MAPT, MARVELD2, MAST4, MCCC2, MDP1, MED13L, METRN, METTL25B, MGST2, MINDY1, MISP, MLPH, MPG, MPP7, MREG, MRTFB, MYB, MYL5, MYO5C, MYO6, MZF1, NAT1, NBR1, NDUFA2, NECAB3, NECTIN2, NEIL1, NEK10, NEK11, NICN1, NINJ1, NME3, NME5, NOSTRIN, NOXA1, NPAS1, NPDC1, NPNT, NPRL2, NR2E3, NSMCE1, NUDT12, NUDT16, NUDT16L1, NUDT18, OCEL1, ORAI3, OSCP1, P2RX4, P4HTM, PARD6B, PCP2, PEX11G, PFDN5, PGLYRP2, PGPEP1, PGR, PHOSPHO2, PHYHD1, PIGH, PIGQ, PIGV, PJA2, PKIB, PLCD4, PLEKHH3, PLIN5, PNPLA4, POLD4, PPM1J, PREX1, PRR13, PRR15, PRR15L, PRRG2, PRRT3, PTGR2, PTPRT, RAB17, RABEP1, RALGAPA1, RALGPS2, RAPGEF3, RARA, RASEF, RBKS, REEP5, REEP6, REPS2, RERG, RETREG1, RGL3, RGS22, RHOB, RMND5B, RNASE4, RNF103, RORC, RPH3AL, RSPH1, RTN2, RTN4RL1, RUNDC1, SAG, SALL2, SCAMP4, SCCPDH, SCNN1A, SCUBE2, SDSL, SELENBP1, SEMA3B, SERPINA11, SERTAD3, SFXN2, SHISA4, SIAH2, SIDT1, SIGIRR, SIRT3, SKP1, SLC16A6, SLC19A2, SLC22A5, SLC24A1, SLC25A35, SLC39A6, SLC39A9, SLC44A4, SLC61A1, SLC67A1, SLC7A2, SLC7A8, SMIM14, SMN1, SPATA4, SPCS1, SPDEF, SPEF1, SPEF2, SPINK4, SPR, SPRYD3, SPTBN4, SREBF1, SSH3, STH, STK32B, STK36, SULT1A1, SULT1A2, SUOX, SURF1, SUSD3, SYBU, SYT17, SYT9, SYTL2, SYTL4, TAPT1, TBC1D9, TCEA3, TCEAL1, TCEAL3, TCEAL4, TCEAL5, TCEAL6, TCTN1, TESMIN, TEX264, TFF1, TFF3, THPO, THSD4, THTPA, TIGD6, TJP3, TKFC, TLE3, TLE6, TMBIM4, TMBIM6, TMC4, TMED7, TMEM121, TMEM141, TMEM144, TMEM145, TMEM161B, TMEM205, TMEM25, TMEM41B, TMEM62, TMPRSS6, TOX4, TP53INP1, TPRG1, TPRN, TRH, TRIM8, TRMT10A, TSLIG3C, TSPAN1, TSPAN31, TTC39A, TTC8, UBE3B, UBXN10, UGCG, WFS1, WNK4, WWP1, XBP1, XPA, ZC3H10, ZFYVE16, ZFYVE19, ZMYND10, ZNF396, ZNF446, ZNF484, ZNF552, ZNF688, ZNF703

Column: oncotarget-09-37216-s005.xlsx-YB-1_-_ER_-_overlap-Unnamed_6; oncotarget-09-37216-s004.xlsx-YB-1_ER_-_overlap-Unnamed_6
Caption: the top 500 genes that are positively or negatively correlated with YBX1 (Supplementary Tables 1–**4**)
Genes (490): AADAT, ABRACL, ABTB2, ACE2, ACOT9, ACSL4, ACTR3, ADAM17, ADAMTS1, ADAMTS3, ADAT2, ADCY7, ADGRG6, ADM, ADTRP, AGO2, AGPAT4, AIF1L, AKR1B15, AKR1E2, ALDH1A3, AMD1, AMER1, AMOTL1, ANKS6, ANLN, ANXA1, ANXA2R, APBA2, ARHGAP22, ARHGEF4, ARL4C, ARL9, ARSB, ART3, ASS1, ATAD3A, ATP11A, ATP11B, ATP11C, ATP6V1C2, AURKB, AVEN, B3GNT3, B3GNT5, B4GALT5, BACE2, BACH1, BATF3, BBOX1, BCL11A, BCL2A1, BEND3, BID, BLM, BMAL2, BPI, BTG3, BUB1, C1QL2, CALU, CARD9, CBFB, CCDC82, CCL20, CCNA2, CCNB1IP1, CCNE1, CCNYL1, CD82, CDC123, CDC20, CDC42EP1, CDCA2, CDCA7, CDCA8, CDH3, CDK2AP1, CDK6, CDK8, CEACAM20, CEBPB, CENPA, CENPN, CENPO, CENPW, CEP55, CHEK1, CHI3L1, CHODL, CHST11, CHST2, CHST3, CIB2, CLCN4, CMC2, CNGA1, CNTNAP3, COL23A1, COLGALT1, CORO1C, COTL1, CPA4, CPNE2, CREB5, CRYAB, CSRP2, CTPS1, CTTNBP2NL, CX3CL1, CXCL1, CXCL3, CYP7B1, CYRIA, DAPK1, DCPS, DDC, DDIT4, DEF8, DEFB1, DEPDC1, DEPDC7, DESI2, DKK1, DLGAP5, DNER, DNMT3B, DOCK5, DSC2, DYSF, DZIP1, E2F2, E2F3, ECE2, EGFR, EGLN1, EIF4E2, ELF5, EML4, EN1, ENO1, EPHB1, EPHB6, ETS1, ETV6, EXO1, FABP5, FABP7, FAM171A1, FAM20A, FAM89A, FANCA, FERMT1, FGFBP1, FHL3, FLNA, FMNL2, FOLH1, FOSL1, FOXC1, FOXL1, FSCN1, FUOM, FUT3, FUT4, FZD9, GABBR2, GABRE, GABRP, GAL, GALNT12, GALNT3, GBP1, GFRA3, GJB3, GLIPR2, GPM6B, GPR161, GPRC5B, GPX7, GRAMD1B, GRAMD2B, GSDMC, GSTP1, GTPBP4, H1-1, HAPLN3, HIVEP2, HLA-DOB, HMGA1, HPDL, HRCT1, HRK, HSD17B2, HYCC1, ID4, IFNAR2, IFRD1, IL12RB2, IL22RA2, IL2RA, IL32, INTS6L, ITM2C, ITPRIP, JRKL, KALRN, KCNG1, KCNK12, KCNK5, KCNN4, KHDRBS3, KIF2C, KIFC3, KLF11, KLF5, KLK6, KLRG2, KRT16, KRT6A, KRT6B, KRT6C, KRT7, KRT81, KRTAP8-1, LAD1, LAMP3, LANCL3, LBR, LCN2, LCT, LDHB, LEMD1, LIMD2, LIPG, LIX1L, LMNB2, LMO4, LOXL4, LPIN1, LRIG3, LRP8, LTBP1, LY6D, LYN, MALL, MAML2, MAP4K4, MAPK4, MAPRE2, MATN4, MCM10, MCTP2, MEAK7, MELK, MET, MEX3A, MFAP3L, MFGE8, MICAL3, MID1, MOB3B, MPZL2, MRAS, MSANTD3, MSL3, MSN, MTHFD1L, MTMR2, MTSS2, MYBL2, MYO10, MYO1E, MYO9B, NABP1, NASP, NCOA7, NCS1, NDUFAF4, NFIB, NFIL3, NHSL1, NIP7, NMB, NMT2, NMU, NOTCH1, NPM2, NPM3, NRBF2, NT5DC2, NUP93, NXN, OLFM2, OR8B8, ORC1, ORC6, OSBPL3, P2RY6, PADI2, PAK1IP1, PDE9A, PDK1, PDSS1, PELI1, PFKP, PHF19, PHGDH, PIM1, PIWIL4, PKP1, PLA2G4A, PLAAT1, PLAGL1, PLCB4, PLCG2, PLCH1, PLD1, PLEKHG1, PLIN2, PLOD1, PLS3, PLXNA1, PNMA3, PNMA5, POMC, POP1, PPARA, PPARD, PPM1F, PPP1R14B, PPP1R14C, PPP1R18, PRICKLE1, PRKAA1, PRKCA, PRKD3, PRKX, PRNP, PROM1, PRRG1, PSAT1, PSME4, PTCHD1, PTK7, PTPN14, PTX3, PXDC1, RAD54L, RAP2A, RAP2B, RARRES1, RASAL1, RASGEF1B, RASGEF1C, RBM38, RBMS1, RCAN1, RCC2, RDH10, RELT, RGMA, RGS20, RHCG, RIN3, RIPK4, RNASEH1, RNF145, RNF217, ROPN1, ROPN1B, ROR1, RPP40, RPS6KA3, RPS7, RRAGD, RRP1B, RSU1, RUBCNL, RUNX3, S100A2, S100A3, S100A8, S100A9, SCHIP1, SCPEP1, SEPHS1, SERPINB5, SERPINH1, SF3B3, SFRP1, SFT2D2, SH2D2A, SH3BP1, SINHCAF, SIRPB1, SKP2, SLC15A2, SLC16A10, SLC26A9, SLC29A4, SLC2A12, SLC35C1, SLC36A4, SLC43A3, SLC5A6, SLC6A14, SLC7A5, SLC9A6, SMC6, SMCO4, SMOC1, SMOX, SOD2, SOX11, SPHK1, SPNS2, SPSB1, SRD5A1, SRM, SRSF12, ST14, ST8SIA1, STAC, STAC2, STK17B, STK38L, STOX2, SUV39H2, TBX19, TCF3, TCF7L1, TEAD4, TES, TEX10, TGFA, TGM1, TIAM2, TICRR, TIGD2, TINAGL1, TLE4, TMCC2, TMEFF1, TMEM123, TMEM158, TMEM39B, TMEM40, TMEM71, TMSB10, TNFRSF21, TNNT2, TRIM2, TRIM29, TRIM47, TRMU, TRPV6, TTC7A, TTK, TTLL4, TTYH3, TUBB, TUBB3, TUBB6, TUT4, UBASH3B, UBE2E3, UBE2J1, UCK2, UGT8, ULBP2, UNC13D, UPP1, UQCRH, UQCRHL, USB1, USP6NL, UTP4, VASN, VGLL1, VSNL1, WNT10A, WNT6, WWTR1, YBX1, YBX3, YEATS2, ZNF462, ZNF532, ZNF695

Column: oncotarget-09-37216-s004.xlsx-YB-1_ER_-_overlap-Supplementary_Table_3_Association_of_YBX1_positvely_correlated_genes_and_ESR1_negaatively_correlated_genes; oncotarget-09-37216-s002.xlsx-YB-1_ER_overlap-Supplementary_Table_1_Association_of_YBX1_positively_correlated_genes_and_ESR1_positively_correlated_genes
Caption: negatively correlated with ESR1 and the genes positively correlated with YBX1 (Figure 1E and **Supplementary Table 3**)
Genes (490): AADAT, ABTB2, ACE2, ACOT9, ACSL4, ACTR3, ADAM17, ADAMTS1, ADAMTS3, ADAT2, ADCY7, ADGRG6, ADSL, AGO1, AGO2, AGTPBP1, AKR1B1, AKR1B15, AKR1E2, AMD1, AMER1, AMOTL1, ANKS6, ANLN, ANP32E, ANXA1, APBA2, AQP9, ARHGEF4, ARL4C, ARL9, ARSB, ART3, ASAP1, ASNS, ATAD3A, ATG4C, ATP11A, ATP11B, ATP11C, ATP6V1C2, AUNIP, AURKB, B3GNT5, B4GALT2, BATF3, BBOX1, BCL11A, BCL11B, BCL2A1, BEND3, BLM, BMAL2, BPI, BPNT2, BTG3, BUB1, CBFB, CCDC138, CCDC18, CCDC82, CCDC88A, CCNA2, CCNB2, CCNE1, CCNY, CCNYL1, CCT6A, CDC123, CDC20, CDC25A, CDC45, CDCA2, CDCA5, CDCA7, CDCA8, CDH3, CDK2AP1, CDK6, CDK8, CEBPB, CEBPE, CEBPG, CENPA, CENPF, CENPI, CENPN, CENPO, CENPW, CEP55, CHAC2, CHEK1, CHI3L1, CHODL, CHRNA5, CHST11, CHST2, CHST3, CIB2, CLCN4, CLEC7A, CLIC4, CLSPN, CMC2, CMPK1, CNTNAP3, COA7, COL4A4, COLGALT1, CORO1C, COTL1, CPNE2, CSRP2, CTPS1, CTSC, CTTNBP2NL, CXCL1, CYP39A1, CYP7B1, CYRIA, DAPK1, DBF4, DDC, DEF8, DEPDC1, DKC1, DLGAP5, DOCK7, DONSON, DPH2, DSC2, DSCC1, DYSF, DZIP1, E2F2, E2F3, E2F4, EGFR, EHBP1, EMILIN2, EML4, EN1, ENO1, EOGT, EPHB1, EPHB6, ETS1, EXO1, EYA3, FABP5, FAF1, FAM135A, FAM171A1, FAM20A, FAM89A, FANCA, FANCB, FBXO5, FMNL2, FOXC1, FOXL1, FSCN1, FUOM, FUT4, FYN, FZD9, GABRP, GAL, GART, GBP1, GFRA3, GGH, GLIPR2, GNB4, GNL2, GPM6B, GPN1, GPSM2, GPT2, GPX7, GSTP1, GTPBP4, H1-1, HAPLN3, HASPIN, HENMT1, HLA-DOB, HPDL, HYCC1, IFNAR2, IFRD1, IGF2BP3, IL12RB2, IL1R2, IL22RA2, IL2RA, IMPA2, INPP4A, INTS6L, ITGB1BP1, ITM2C, JRKL, KALRN, KARS1, KATNA1, KCNK5, KCNN4, KIF18A, KIF1B, KIF20A, KIF21B, KIF2C, KLF11, KLHL7, KRT16, LAMP3, LANCL3, LBR, LDHB, LEMD1, LIMD2, LIPG, LIX1L, LMNB2, LMO4, LPIN1, LRP12, LRP8, LRRC8C, LTV1, LYAR, LYN, MALL, MALT1, MAML2, MAP4K4, MAPRE2, MARCO, MATN4, MCCC1, MCM10, MCM4, MCM6, MCTP2, ME2, MED8, MELK, MET, MFGE8, MICAL3, MID1, MLXIP, MMP12, MOB3B, MRAS, MRPL37, MRPS5, MSANTD3, MSL3, MSN, MTFR2, MTHFD1L, MTHFD2, MTMR2, MYBL2, MYO10, MYO1E, MYO9B, NABP1, NARF, NASP, NCAPD2, NCAPH, NCK1, NCK2, NCOA7, NCS1, NDC80, NDUFAF4, NFIB, NFIL3, NHSL1, NIP7, NMB, NMT2, NOTCH1, NRAS, NRBF2, NRDC, NT5C2, NT5DC2, NUF2, NUP93, NUS1, NXN, ODC1, OLAH, ORC1, ORC6, OSBPL3, PABPC4, PADI2, PAK1IP1, PAPSS1, PAQR3, PDCD5, PDHA1, PDIA6, PDK1, PDSS1, PELI1, PFKP, PHF19, PHGDH, PIF1, PIK3AP1, PIM1, PIWIL4, PKP1, PLA2G4A, PLA2G7, PLAAT1, PLAGL1, PLCG2, PLD1, PLEKHG1, PLEKHO1, PLIN2, PLOD1, PLS3, PLTP, PLXNA1, PNMA5, POLR2D, POMC, POP1, PPARA, PPARGC1B, PPP1R14B, PPP1R14C, PRKAA1, PRKCA, PRKCQ, PRKD3, PRKX, PRNP, PROM1, PRPF38A, PSAT1, PSMB2, PSME4, PSMG1, PTCHD1, PTDSS1, PTPN2, PTX3, R3HDM1, RAB6B, RAD54L, RANBP1, RAP2A, RARRES1, RASAL1, RASGEF1B, RASGEF1C, RASSF2, RASSF4, RBL1, RBM28, RBM38, RBMS1, RDH10, RELT, RGMA, RHCG, RHOQ, RIN3, RIOK1, RIOX2, RIPK2, RIPK4, RNASEH1, RNF145, ROPN1, RPS6KA3, RPS7, RRAGC, RRAGD, RSU1, RUBCNL, RUNX3, RYR1, S100A8, SACK1D, SCPEP1, SEPHS1, SERBP1, SF3A3, SH2D2A, SHCBP1, SIRPA, SIRPB1, SKA1, SKP2, SLC16A1, SLC16A10, SLC22A16, SLC26A9, SLC36A4, SLC43A3, SLC9A6, SLCO5A1, SMC6, SMCO4, SOD2, SPDL1, SRD5A1, SRSF12, ST3GAL6, ST8SIA1, STAC, STIL, STK17B, STK38, STMN1, STOX2, STX7, SUV39H2, TAF4B, TBC1D1, TBPL1, TENT4A, TES, TET3, THEMIS2, TIA1, TICRR, TIMCC, TLE4, TMCC2, TMEFF1, TMEM123, TMEM39B, TMEM71, TNFAIP3, TNFRSF13C, TNFRSF21, TNFRSF8, TPX2, TRDMT1, TRIM2, TRIM29, TRIP13, TRIT1, TTC7A, TTK, TTLL4, TTYH3, TUBB, TUBB6, TUT4, TXNL4B, UBASH3B, UBE2E3, UBE2J1, UCHL1, UCK2, UGT8, ULBP2, UPF2, UPP1, UQCRH, UQCRHL, USB1, USP1, USP6NL, UTP11, UTP4, VGLL1, VRK1, WDR12, WDR5, WNT10A, WWTR1, YBX3, YEATS2, ZFP69B, ZNF454, ZNF532, ZNF695

Column: oncotarget-09-37216-s003.xlsx-YB-1_-_ER_overlap-Unnamed_6; oncotarget-09-37216-s002.xlsx-YB-1_ER_overlap-Unnamed_6
Caption: positively correlated with ESR1 and the genes negatively correlated with YBX1 (Figure 1D and **Supplementary Table 2**)
Genes (485): ABAT, ABCA3, ABCC8, ABHD14A, ABLIM3, ACADSB, ACBD4, ACMSD, ACOT2, ACOT4, ACOX2, AFF3, AGBL2, AGR2, AGR3, AGTR1, AIG1, AK8, AKR7A2, AKR7A3, AKR7L, ANKRA2, ANKRD24, ANKRD42, ANXA9, APBB2, APEH, AR, ARFGEF3, ARL3, ARSG, ASB13, ATOSA, ATP5MC2, ATRIP, BAIAP3, BBOF1, BBS1, BBS4, BCAS1, BCAS4, BCAT2, BCDIN3D, BCL2, BECN1, BHLHE40, BORCS7, BRD8, BTF3, BTRC, CA12, CACNA1D, CACNA2D2, CAMLG, CCDC125, CCDC170, CCDC191, CCDC24, CCDC74B, CCND1, CCNH, CDK17, CELSR1, CERS2, CERS4, CERS6, CFAP184, CFAP43, CFAP70, CGRRF1, CHAD, CHCHD5, CHIC1, CHMP2A, CIB3, CIPC, CIRBP, CLASP2, CLSTN2, CMBL, CMYA5, CNTD1, COA3, COG2, COG7, COPZ1, COX6C, CPB1, CPEB2, CPEB4, CPLX1, CRACDL, CSAD, CSNK1G3, CST3, CST5, CST9, CST9L, CTR9, CTSF, CXXC5, CYB561D2, CYB5A, CYB5D2, CYB5R1, CYP2A7, DACH1, DAZAP2, DBNDD2, DCDC1, DCPH1, DCTN4, DELE1, DMXL1, DNAAF1, DNAH5, DNAH7, DNAI7, DNAJC12, DNALI1, DRC3, DYNLRB2, EAPP, ECI1, EFCAB6, EFCC1, EGLN2, ELOVL2, ELP2, EMC3, ENPP1, EPB41L5, ERBB3, ERBB4, EVL, EXOC6, FAAH, FAAH2, FAM114A2, FAM120AOS, FAM161B, FAM174A, FAM234B, FBP1, FBXL5, FBXL7, FBXO38, FGD3, FLNB, FMO5, FNIP1, FOXA1, FOXD2, FRY, FSIP1, FUT8, G6PC3, GAMT, GASK1B, GATA3, GFRA1, GHDC, GLIPR1L2, GLS2, GLT8D1, GLUD1, GLUL, GNPDA2, GOLGB1, GP2, GREB1, GRPR, H2AC14, H2AJ, HAGH, HCAR1, HDAC11, HDHD2, HEBP1, HEMK1, HEXIM1, HEXIM2, HHAT, HMGCL, HNRNPH2, HPN, HSD17B4, IFT140, IFT46, IFT88, IGF1R, IGFALS, IKBKB, IL6ST, INPP4B, INPP5J, IQCH, IRS1, ITPR1, IVD, JADE2, JKAMP, KAT6B, KCNJ11, KCNJ3, KCNK15, KCTD3, KCTD6, KDM4B, KIAA0040, KIAA0232, KIF12, KIF9, KLHDC1, KLHDC2, KLHDC9, KRT18, KRT37, LCMT2, LETM2, LMNTD2, LONRF2, LRBA, LRIG1, LRRC46, LRRC56, LRTOMT, LYPD6, LZTFL1, MAG, MAGED2, MAN2B2, MAPT, MARVELD2, MAST4, MCCC2, MDP1, MED13L, MED7, METTL15, MFAP1, MGST2, MINDY1, MLPH, MREG, MRFAP1L1, MRPS30, MRTFB, MS4A8, MTERF2, MYB, MYL5, MYO5C, MYO6, MYRIP, MZF1, MZT2B, NAT1, NBR1, NDFIP1, NDUFA2, NDUFAF1, NECAB3, NECTIN2, NEDD4L, NEK10, NEK11, NEK4, NHERF1, NKAIN1, NME3, NME5, NOSTRIN, NOVA1, NPAS1, NPRL2, NR2E3, NRIP1, NSMCE1, NUDT12, NUDT16, NUDT16L1, NXNL2, OCEL1, OCIAD1, ORAI3, OSCP1, P2RX4, P4HTM, PARD6B, PCP2, PDHB, PDZK1, PEX11G, PEX12, PEX19, PEX7, PGLYRP2, PGPEP1, PGR, PHF7, PHOSPHO2, PIGH, PIGQ, PIGT, PJA2, PKIB, PLCD4, PLEKHF2, PLIN5, PNPLA4, POC5, POLD4, POLR3K, PPM1J, PREX1, PRKAB1, PRR13, PRR15, PRRT3, PTCD2, PTGR2, PTPRT, RAB11FIP3, RAB17, RAB30, RABEP1, RAD17, RAD50, RAI2, RALGAPA1, RALGPS2, RAMP1, RAMP2, RBKS, REEP5, REPS2, RERG, RETREG1, RGS22, RIBC1, RIMS4, RMND1, RMND5B, RNASE4, RNF103, RNF14, RPH3AL, RSPH1, RTN4RL1, RUNDC1, SAG, SALL2, SAMD15, SCAMP1, SCCPDH, SCUBE2, SECISBP2, SEMA3F, SERINC1, SERPINA11, SERPINA5, SERPINI1, SFXN2, SIAH2, SIRT3, SKP1, SLC16A6, SLC19A2, SLC1A2, SLC22A5, SLC24A1, SLC25A35, SLC25A38, SLC27A2, SLC39A6, SLC46A1, SLC7A13, SLC7A8, SMAD3, SMIM14, SMIM7, SPATA4, SPCS1, SPEF1, SPEF2, SPG11, SPINK4, SPR, SRP14, SSH3, STARD10, STC2, STH, STK32B, STK36, SUOX, SUSD3, SYBU, SYS1, SYT9, SYTL2, SYTL4, TAF9, TAPT1, TBC1D9, TBX3, TCEA3, TCEAL1, TCEAL3, TCEAL4, TCEAL5, TCEAL6, TCTN1, TENT2, TESMIN, TEX264, THSD4, THTPA, TIGD6, TLCD3B, TLE3, TMBIM4, TMBIM6, TMC4, TMEM115, TMEM128, TMEM144, TMEM145, TMEM161B, TMEM205, TMEM25, TMEM26, TMEM41B, TMEM9B, TMPRSS6, TOGARAM1, TOX4, TP53INP1, TPBG, TPRG1, TRAK1, TRH, TRIM23, TRIM4, TRMT10A, TSG101, TSPAN13, TSPAN31, TSPYL1, TTC39A, TTC8, UBE2B, UBE3A, UBE3B, UBXN10, UGCG, ULK4, USP47, VAV3, VEZF1, WDR19, WDR6, WFS1, WNK4, WWP1, XBP1, XPA, ZC3H10, ZFYVE16, ZMYND10, ZNF174, ZNF20, ZNF24, ZNF396, ZNF446, ZNF552, ZNF564, ZNF680, ZNF688, ZNF703, ZNF799, ZNF91, ZNF92, ZSCAN32
